Source: Rummagene, which extracts columns of genes from supplementary tables. Genes are given as human symbols even where the study used another organism, and not in the table's order.

Genes (82): ABCB11, ABCB4, ABCC11, ABCC2, ABCC3, ABCC4, ABCD3, ABCG5, ABCG8, ACAA1, ACOT8, AKR1C1, AKR1C4, AKR1D1, AMACR, AQP9, ARV1, ATP8B1, BAAT, CASR, CEACAM1, CES1, CIDEB, CYP27A1, CYP39A1, CYP46A1, CYP7A1, CYP7B1, CYP8B1, DGAT2, FGF19, FGFR4, GBA2, GPBAR1, HAMP, HSD17B10, HSD3B7, KCNMB1, KIT, LEP, NHERF1, NPC1, NR0B2, NR1D1, NR1H4, NR5A2, OSBP, OSBPL1A, OSBPL2, OSBPL3, OSBPL6, OSBPL7, OSBPL9, PANK2, PRKAA1, PROX1, SCP2, SIRT1, SLC10A1, SLC10A2, SLC10A3, SLC10A4, SLC10A5, SLC10A6, SLC10A7, SLC27A2, SLC27A5, SLC51A, SLC51B, SLCO1A2, SLCO1B1, SLCO1B3, SLCO1C1, SLCO2B1, STAR, STARD4, SULT2A1, TNF, UGT1A3, UGT2A1, UGT2A2, VDR
Column: 12885_2024_13081_MOESM5_ESM.xlsx-Sheet1-GeneSymbol

Paper: PMC11515294
